Source: Rummagene, which extracts columns of genes from supplementary tables. Genes are given as human symbols even where the study used another organism, and not in the table's order.

Genes (8): KRT26, KRT17, KRT19, KRT25, KRT16, KRT27, KRT24, KRT20
Column: fmicb-14-1191542.pdf-4-Unnamed_0

Paper: PMC10320297
